Gene lists read by software from the paper's tables and supplementary files (Rummagene). Names were converted to human gene symbols, whatever the organism studied; row order is not kept.

Genes (9): SALL4, WT1, MLH1, PMS2, CDX2, AFP, KRT7, MSH2, MSH6
Column: 13000_2017_Article_629.nxml--Target
Caption: thick were deparaffinised and processed according to routine protocols; details are provided in Table **1**  Antibodies used for immunohistochemistryCDX2CK20CK7OestrogenMLH1MSH2MSH6p16Pax8PMS2ProgesteroneWT1AFPSALL4Gypican 3

Paper: PMC5427532
